Source: Rummagene, which extracts columns of genes from supplementary tables. Genes are given as human symbols even where the study used another organism, and not in the table's order.

Genes (37): APC, ATM, AXL, BCL2, BRAF, CCND2, CD79B, CDK4, CSF1R, CXCR4, DNMT3A, FGF23, FGF3, FGF6, FLT3, FLT4, GNAS, IDH1, IDH2, JAK1, JAK2, JAK3, KRAS, MAP2K1, MSH2, MSH6, MYD88, NF1, NF2, NRAS, PALB2, PIK3CA, PTCH1, STK11, TET2, TP53, VHL
Column: v1.xml-Table_3-Actionable_gene

Paper: PMC5495179
